Source: Rummagene, which extracts columns of genes from supplementary tables. Genes are given as human symbols even where the study used another organism, and not in the table's order.

Genes (7): F8 F7 F2 F3 F9 F5 ATP5PF
Column: v1.xml-Table_1-Formula; v1.xml-Table_2-Formula

Paper: PMC13610797
